Paper: PMC9632827
Source: Rummagene, which extracts columns of genes from supplementary tables. Genes are given as human symbols even where the study used another organism, and not in the table's order.

Column: pgen.1010367.s007.xlsx-IFN_Zhang_et_al-Ensembl_ID; pgen.1010367.s007.xlsx-IFN_Zhang_et_al-HGNC_symbol
Caption: **S7 Table**  IFN related genes burden test results.(XLSX)  Click here for additional data file
Genes (10): IFNAR1, IFNAR2, IKBKG, IRF3, STAT1, STAT2, TBK1, TICAM1, TRAF3, UNC93B1

Column: pgen.1010367.s005.xlsx-Single_Variants-Closest_gene
Caption: **S5 Table**  Single variant association tests significant results.(XLSX)  Click here for additional data file
Genes (7): CCR9, CXCR6, FRMD5, FYCO1, IL6R, LIMD1, SRRM1

Column: pgen.1010367.s008.xlsx-COVID-19_HGI-Ensembl_ID; pgen.1010367.s008.xlsx-COVID-19_HGI-HGNC_symbol
Caption: **S8 Table**  GWAS loci burden test results.(XLSX)  Click here for additional data file
Genes (45): ABO, ARHGAP27, ARL17A, ARL17B, CCR9, CEP97, CRHR1, CXCR6, DPP9, FDX2, FOXP4, FYCO1, ICAM1, ICAM3, ICAM4, ICAM5, IFNAR2, KANSL1, KAT7, LRRC37A, LRRC37A2, LZTFL1, MAPT, NSF, NUCB1, NXPE3, OAS1, OAS2, OAS3, PLEKHA4, PLEKHM1, PPP1R15A, RAVER1, RPL24, SLC6A20, SPPL2C, STH, TAC4, TMEM65, TULP2, TYK2, WNT3, XCR1, ZBTB11, ZGLP1
